Paper: PMC9444127
Source: Rummagene, which extracts columns of genes from supplementary tables. Genes are given as human symbols even where the study used another organism, and not in the table's order.

Column: 12967_2022_Article_3614.nxml--Gene
Caption: Applied Biosystems with TB Green Premix Ex Taq Kit (Takara, Japan) including TB green **1**  List of primers for real-time PCR analysisCCR9ReverseCSF2CXCL2IL13RA1IL1AINSF5MSR1NR4A2NTSTNFRSF19ACTINIR13RA1SCARB1CD36
Genes (11): CCR9, CD36, CSF2, CXCL2, IL13RA1, IL1A, MSR1, NR4A2, NTS, SCARB1, TNFRSF19
